Source: Rummagene, which extracts columns of genes from supplementary tables. Genes are given as human symbols even where the study used another organism, and not in the table's order.

Genes (5): MED12, EGFR, ALK, MET, ERBB2
Column: oncotarget-08-39711.nxml--Molecules
Caption: Figure **2**  Distribution of RTKs, MED12, and TGF-βRII stratified by IHC total score in SCLC tumors as shown in Figure 2 (n=125)c-kitHER2c-MetVEGFRIIEGFRALKMED12TGF-βRII

Paper: PMC5503646
